Paper: PMC9226717
Source: Rummagene, which extracts columns of genes from supplementary tables. Genes are given as human symbols even where the study used another organism, and not in the table's order.

Column: Table_4.XLSX-Varieties-Unnamed_2
Caption: Click here for additional data file
Genes (11): KRT13, KRT14, KRT5, KRT16, KRT7, KRT8, KRT3, KRT4, KRT19, KRT15, KRT10
